Paper: PMC10878023
Gene lists read by software from the paper's tables and supplementary files (Rummagene). Names were converted to human gene symbols, whatever the organism studied; row order is not kept.

Column: KEPI_A_2318519_SM6836.xlsx-Sheet1-MXI1
Genes (212): AICDA, AR, ARID3A, ASH2L, ATRX, AUTS2, BACH2, BATF, BCL6, BHLHE40, BMAL1, BRD4, CBX3, CBX7, CBX8, CDK9, CEBPA, CEBPB, CHD4, CHD8, CHRM2, CLOCK, CREB1, CREBBP, CTCF, CTNNB1, DNMT3A, DPY30, E2F1, E2F3, E2F4, EGR1, EGR2, ELF1, EP300, EPOP, ESR1, ESRRB, ETS1, ETV6, EZH1, EZH2, FEZF2, FGFR1, FLI1, FOS, FOSB, FOXA1, FOXA2, FOXO1, GATA1, GATA2, GATA4, GATA6, GFI1, GFI1B, GTF2B, GTF2E2, H2AZ1, HCFC1, HDAC1, HDAC3, HEY1, HNF1B, HNF4A, HOXB4, HOXC9, HSF1, IKZF1, IKZF2, INSM1, IRF4, IRF8, JARID2, JUN, JUND, KANSL3, KAT2B, KAT8, KDM1A, KDM2B, KDM4B, KDM4C, KDM5C, KDM6A, KDM6B, KLF1, KLF4, KLF5, KMT2B, KMT2C, LMO2, MAF, MAFK, MAPK8, MAX, MAZ, MBD2, MCRS1, MED1, MED12, MEF2D, MEN1, MLLT3, MSL2, MTA2, MYC, MYOD1, MYOG, MZF1, NANOG, NCAPD3, NCOA2, NCOR2, NELFA, NELFB, NELFE, NEUROD1, NEUROD2, NFE2L2, NFYA, NIPBL, NKX6-1, NOTCH1, NR1D1, NR3C1, NR4A1, NR6A1, NRF1, NSL1, OTX2, PAX5, PHC1, POLR2A, POLR2B, POLR3D, POLR3GL, POU2F1, POU5F1, PPARG, PRDM16, RAD21, RAD23B, RAG1, RAG2, RARA, RBBP5, RBPJ, RBPJL, RCOR1, RELA, REPIN1, RFX1, RFX3, RFX6, RNF2, RORC, RUNX1, RUNX2, RUVBL1, RXRA, SETDB1, SIN3A, SIRT1, SIX4, SMAD1, SMAD3, SMARCA4, SMARCA5, SMC1A, SOX10, SOX2, SOX9, SP1, SPI1, SPNS1, SRC, SRF, STAG2, STAT1, STAT3, STAT5A, STAT6, SUPT5H, SUZ12, TAF3, TAF7L, TAL1, TBP, TBX19, TBX21, TBX3, TBX5, TCF12, TCF4, TCF7, TCF7L1, TET1, TFAP2A, TFAP2C, TGIF1, TGIF2, THRB, TP53, UTF1, VDR, WDR5, YY1, ZBTB17, ZFP57, ZKSCAN1, ZMIZ1
